Gene lists read by software from the paper's tables and supplementary files (Rummagene). Names were converted to human gene symbols, whatever the organism studied; row order is not kept.

Genes (158): AGO1 ATP6V0B ATP7A CARD8 CASP1 CASP7 CBY1 CC2D1A CD1D CD24 CD3E CDH13 CDKN2C CDKN2D CEBPG CHD2 CHEK2 CHST5 CNN1 COG7 COL4A2 CREBBP CREBZF CROT CRTAM CRYAA CTDNEP1 CTSW CUL2 CXCL9 CYGB CYP27B1 DBP DMBT1 DUSP16 DYRK1A DYRK1B ECD ECE2 EGFR EID2 EIF5 ENG EP300 EPHB1 ERGIC1 EYA4 F2R FASTK FCN1 FDXR FOXD3 FOXF2 FOXN1 FPR1 GJA4 GJC1 GOT2 HAO1 HDAC9 HIPK3 HMGA1 HNRNPD HPRT1 HPX IDH1 IFNW1 IGFBP3 IL12A IL17F IL6 IL9 IRF8 ITLN1 KCNMB3 KIF1C KIF5A KLK8 LAMTOR5 LCK LGTN LLGL1 MAD2L1 MALT1 MAP3K5 MAP3K9 MAPK8IP1 MAT2B MC5R MCM3AP MFN2 MMP7 MMS19 MYL9 NACA NBN NDN NEK2 NFAT5 NFX1 NLRC4 NME1 NME5 NMI NMUR2 NOL3 NUFIP1 OPRM1 OXTR P2RY2 P4HB PA2G4 PEX14 PFKL PKD2 PLAGL1 POLI PPIH PRKACG PRP4K PTF1A PTN REEP1 ROBO1 RTP3 RUNX1T1 SCN11A SELENOS SHC3 SLC31A1 SMC4 SMCP SMUG1 SNCAIP SOCS3 SPACA3 SQSTM1 SRI SSH1 SUPT5H SYCP1 TBX3 TCF25 TFR2 TICAM2 TOB2 TPD52L1 TRAF5 TRIP6 TWIST2 UBE2K UGCG UPF1 USP33 WASF1 WASF2 YBX3 YOD1
Column: pone.0123047.s004.xlsx-Table_S3_C5_BP_trt_5_-_trt_0-Unnamed_110
Caption: Romer Biological Process gene set analysis comparing 5 mg/kg morphine (trt5) to control (trt0).(XLSX)  Click here for additional data file

Genes (156): ATP6V0C ATP7B CARTPT CASP10 CASP8 CCKBR CCL2 CD36 CD3D CDK1 CDKN2D CEBPG CENPF CERT1 CHD3 CHRNA4 CHUK CILK1 CNP COL4A3 CREBL2 CRHR1 CRYAA CRYAB CSTF1 CUL3 CX3CL1 CXCL1 CXCL8 CXCR2 CYP11A1 CYP39A1 CYP3A4 DDIT3 DUSP2 DYNC1I1 DYRK1B E2F1 EDF1 EDN3 EGR4 EIF2S3 EIF5A ELAVL2 ELF3 EOMES EPHB2 ERGIC2 ERP44 FASTK FCN2 FOXE3 FOXH1 FOXN3 FOXO3 FPR2 FSCN2 GBA2 GJA5 GJD3 GSS H1-1 HAO2 HNF1A HNF4A HPD HSP90AA1 IDH3B IFI6 IL10 IL1A IL20 ILF3 INHA IRAG2 JAZF1 KATNB1 KCNMB4 KIF3B KLK8 LECT2 LMAN2L LPAR2 MAD2L2 MAP3K3 MAP3K6 MAP4K1 MAPK8IP3 MCCC2 MCHR1 MCM5 MIPEP MMP8 MNAT1 NCAPH NCK1 NDUFA13 NEK6 NF1 NKRF NLGN1 NLRP12 NME2 NNT NOD1 NOL3 NOTCH2 NUP62 OR1D2 P2RY4 PAH PAWR PFKM PGLYRP1 PICALM PLAC1 POLL POLR1G PPARGC1B PPP1R10 PRLHR PRPF8 PTHLH PTPRD ROBO2 RTP1 RTP4 SCN1B SCO2 SERPINH1 SHH SLC31A2 SMG6 SOD1 SON SQSTM1 SRGN SSH2 STC1 SUPT4H1 TAF1L TAF8 TCEAL1 TGIF1 THY1 TLR6 TRAF6 TRAF7 TRIM27 TRNT1 UBE2L3 UFD1 VCP WASF2 WRNIP1 XCR1
Column: pone.0123047.s004.xlsx-Table_S3_C5_BP_trt_5_-_trt_0-Unnamed_111
Caption: Romer Biological Process gene set analysis comparing 5 mg/kg morphine (trt5) to control (trt0).(XLSX)  Click here for additional data file

Genes (151): ATP6V0E1 ATXN1 CASP3 CASP8AP2 CCL14 CCL23 CD3G CD4 CD40LG CDK5 CDKN3 CEBPG CECR2 CHD1 CHD4 CHRNA7 CLCF1 CNTN4 COL4A4 CREBBP CREBZF CRYAB CSTF2 CTSB CUL4A CXCL12 CXCR3 CYP11B2 CYP7B1 D2HGDH DDX25 DUSP22 DYRK2 E2F6 EEA1 EFNA1 EHF EID2 EIF3A ELANE ELF1 EPGN EREG ERGIC3 ETS1 FABP7 FES FOXH1 FOXK2 FOXO1 FOXP3 FRS2 FST FXN GBGT1 GJC1 GOPC GSTZ1 H1-6 HGD HNF1B HOXB13 HSD17B11 HSP90AB1 IDUA IGF1R IL2 IL22RA2 IL6 ING4 INHBA JMY KCNMB2 KCNN1 KIF4A KRT7 LEP LPAR3 LRP1B LRPPRC MAP3K11 MAP3K20 MAP3K7 MAP4K5 MAPK8IP1 MCM7 MMP9 MON2 MPG MPST MTNR1A MXI1 NCK2 NDC80 NECAB3 NF2 NKX2-5 NLRC4 NLRP2 NOLC1 NOP2 NOTCH2 NOX1 NOX4 NPM1 OR1D5 PAX8 PCGF6 PEPD PGD PGLYRP2 PICK1 PLCE1 PLG POLQ PPT1 PRLR PRPF6 PTBP1 PTPRF RBP2 RTN4 RTP2 SCG5 SCN2A SDHA SHROOM2 SLC11A1 SLC34A3 SOX30 SPHK1 STAG3 STEAP2 STUB1 SUMO1 SUPT5H TAC1 TAOK2 TARDBP TBX5 TCF25 TMED4 TMPRSS3 TNP1 TRIM13 TRPS1 TSGA10 UBE2N WASF3 XRN2 ZNF675
Column: pone.0123047.s004.xlsx-Table_S3_C5_BP_trt_5_-_trt_0-Unnamed_112
Caption: Romer Biological Process gene set analysis comparing 5 mg/kg morphine (trt5) to control (trt0).(XLSX)  Click here for additional data file

Genes (150): ATP6V1B1 AVP CASP4 CASP9 CBLC CCL3L3 CCND1 CD40LG CD47 CD52 CDK5R1 CECR2 CFL1 CGREF1 CHD2 CHMP1A CHRNB2 COCH COG2 COL5A2 CREG1 CSK CSTF3 CTSB CUL1 CUL5 CXCL13 CXCR4 CYCS CYP19A1 DARS1 DEDD DEFA1 DUSP6 DYRK3 EDA EFNA2 EGFR EID1 EIF2AK2 EIF3B ELF2 EPHB4 EREG ERP29 F11R F2RL1 FARP2 FGR FOXK2 FOXN1 FOXO3 FSHR FTH1 GABARAP GHRL GJD3 GLA GPX3 HACL1 HGS HMGCR HNF4A HRH1 HSD17B14 IFNL1 IGFBP3 IL12A IL17F IL2RB ILF3 INHA INHBB JUNB KCNMB3 KCNN3 KIF5A LATS1 LTB4R2 LTBP2 MAP1S MAP3K9 MAPK1 MAPK8IP2 MBIP MCHR1 MDM4 MGMT MRC1 MRE11 MSRA MTNR1B MYH9 NCR1 NEK2 NLRP12 NLRP3 NME1 NPM1 NPM2 NPY NR0B1 NRP1 NUAK2 OR52A1 ORM1 PCBD2 PDCD4 PGLS PGLYRP3 PLOD1 PML PPP1R15A PPT1 PSG1 PSMG4 PTPRG PTTG1IP RBM3 RTN4RL1 SCARF1 SCN2B SDHB SEC23IP SET SHROOM4 SLC39A2 SPA17 SPACA3 STX16 SUPT16H SYVN1 TAF8 TAX1BP1 TCF3 TDG TESK2 TFR2 TGFA TGIF1 TMEM101 TP63 TRIM38 TRPV4 TSPO TSPY1 UBE2V2 WASL ZFP36 ZNF675
Column: pone.0123047.s004.xlsx-Table_S3_C5_BP_trt_5_-_trt_0-Unnamed_113
Caption: Romer Biological Process gene set analysis comparing 5 mg/kg morphine (trt5) to control (trt0).(XLSX)  Click here for additional data file

Genes (150): ATP6V1C1 AZU1 CASP6 CBX4 CC2D1A CCND2 CD164 CD55 CD59 CD79A CDK6 CFL1 CFLAR CGRRF1 CHD3 CHST2 CIAO1 COG3 COL11A1 COL5A3 CREM CSNK1A1 CTCF CUL1 CUL2 CXCR2 CYBB CYCS CYP2J2 CYTH2 DAZ1 DBF4 DEFB1 DEK DUSP8 DZIP3 EDA2R EFNA3 EIF3C EIF5A ELANE ELAVL2 ELF4 ELP1 ERAP1 ERP44 ETF1 FCMR FEZ1 FOXN1 FOXN3 FOXO3 FOXO4 FRK FYB1 GABBR1 GABBR2 GLYAT GOPC GTF2E1 HADHB HK1 HNRNPAB HOXA10 HPS4 HSD17B6 IFNA2 IL12B IL3 IL31RA ING4 INHBA INS JUND KCNMB4 KCNQ2 KIF5B LIMA1 MAL MAOA MAP3K11 MAP4K1 MAPK8IP3 MBP MDFI MLH1 MPHOSPH6 MSH2 MSR1 MT2A MTHFR MYO6 NAPSA NDUFS4 NEK6 NF1 NLRP2 NME2 NOD2 NR0B2 NUAK2 NUMA1 NUP62 ORAI1 ORM2 OTOF PABPC4 PDF PER1 PGLYRP4 PHF5A PMM2 POU1F1 PPARGC1A PRG3 PRKCG PROK2 PSG11 PTPRJ RAB3GAP2 RBM14 RBM5 RTN4RL2 SCN4A SDHC SEC62 SERP1 SFTPD SIX3 SLC40A1 SPAG1 SPN STX18 SUPT4H1 TBX3 TBX5 TCF4 TGFB1 THY1 TKTL1 TMEM9B TMSB4Y TNP1 TRIM27 TRIP6 TSSK3 UBE3A UHMK1 WIPF1 XCL1
Column: pone.0123047.s004.xlsx-Table_S3_C5_BP_trt_5_-_trt_0-Unnamed_114
Caption: Romer Biological Process gene set analysis comparing 5 mg/kg morphine (trt5) to control (trt0).(XLSX)  Click here for additional data file

Genes (150): ATP6V1E1 BAIAP3 CASP8 CBY1 CCKAR CCL2 CCND3 CD27 CD59 CD79A CD9 CDKN1A CFLAR CHD4 CHEK1 CIB1 CIRSR COG7 COL18A1 COL6A3 CRK CSNK1D CTNNBIP1 CUL2 CUL3 CXCR4 CYP39A1 CYP4F11 DAXX DAZL DBN1 DCTN2 DEFB4A DGCR8 DUSP9 ECE2 EDF1 EFNA4 EIF3D ELF1 ELK1 EMP3 ERCC2 ERGIC1 EXOC5 EXT1 FEZ2 FOS FOXO1 FOXP3 FTH1 FYB1 FYN GABBR2 GABRB2 GNPAT GPX3 GTF2E2 HAO1 HNRNPD HPGD HPRT1 HRK HSPA1B IKBKE IL10RB IL20 IL4 INHA INHBB INSR IRAK1 IRAK3 JMY KAT2A KCNQ3 KLHL2 KNG1 LTB MAP2K1 MAP4K5 MAP7 MAVS MCM3AP MDFIC MMS19 MPHOSPH9 MPZ MSH3 MYO18A MYO6 NAGK NAGPA NF1 NFAM1 NLRP3 NOLC1 NOP58 NOTCH2 NR1H2 NUP62 NUSAP1 OPA1 OTOR P2RX1 PAIP1 PARP4 PDGFA PEX14 PLAGL1 POLA1 PPARGC1A PPIH PROK2 PSG3 PTPRC PTPRT PTS RAD1 RANBP2 RBM6 RGMB RUNX2 SCN4B SDHD SEC63 SFTPD SLC4A11 SLIT1 SLIT2 SPAG11B STAB1 STX7 SUV39H2 TCF3 TESMIN TFAP2B TMPRSS3 TNFRSF10B TNNT2 TOP3A TP53 TP63 TPD52L1 TSPAN6 TSSK6 TWIST1 UBE4A XCR1 XPO6
Column: pone.0123047.s004.xlsx-Table_S3_C5_BP_trt_5_-_trt_0-Unnamed_115
Caption: Romer Biological Process gene set analysis comparing 5 mg/kg morphine (trt5) to control (trt0).(XLSX)  Click here for additional data file

Genes (147): ATP6V1F BAK1 CASP8AP2 CCKBR CCL2 CCNH CD14 CD28 CD9 CDC42 CDH13 CDKN1B CERT1 CHEK2 CHMP1A CHRM1 CIDEA CITED1 COL3A1 COL7A1 CRTC1 CSNK1E CUL3 CUL4A CUX1 CYP3A4 DBNL DCBLD2 DCT DCTN3 DDX11 DEFA1 DERL1 DICER1 ECSIT EFNA5 EGFR EGLN1 EIF3E ELF2 ELK3 ENPP7 ERCC3 ERGIC2 EXT2 F2 FGF11 FOSL1 FOXO3 FST FTL GABRA1 GABRR1 GBP2 GLMN GPAA1 GTF2E1 GTF2F1 HAO2 HPD HS3ST5 HSP90AA1 HTATIP2 HYAL4 IL12A IL13 IL27 IL6 INHBA IPPK IRAK1BP1 IRF2 IRF4 KAT2B KCNIP3 KCNQ5 KPNA1 LCAT LTBP4 MAPK1 MAPRE1 MDFI MNAT1 MRE11 MSH5 MTNR1B MYC NANP NAPA NCKIPSD NCSTN NMBR NMU NMUR1 NOX4 NPM1 NPM2 NR1I2 OPA1 PAFAH1B1 PAIP2 PAX2 PAX7 PGF PHB1 PKD2 PLA2G2D PPARD PPARGC1A PPP2R1A PROX1 PSG4 PTEN PTPRU PYCR1 RAD17 RBMS1 RERE RGN RORB S100A7 SCN5A SELENOS SH3BP4 SLC25A12 SLC8A1 SLIT3 SORBS3 SPAG4 STAB2 SYCP1 SYN3 TCF4 TGFB1 TMX1 TNFRSF1A TNXB TP73 TPX2 TREH TRIM27 TRPV4 TWIST2 UBE2N UBE4B USP9X XPO7
Column: pone.0123047.s004.xlsx-Table_S3_C5_BP_trt_5_-_trt_0-Unnamed_116
Caption: Romer Biological Process gene set analysis comparing 5 mg/kg morphine (trt5) to control (trt0).(XLSX)  Click here for additional data file

Genes (149): ATP6V1H BARD1 CBL CCL2 CCL23 CD2 CD33 CDA CDH13 CDK5R1 CDKN2A CHEK2 CHRM3 CIAO1 CIAPIN1 CIDEB CITED2 COL4A3 COL9A1 CREBBP CSNK1G2 CUL4A CUL5 CWC15 CYP3A5 DDAH2 DDB1 DEDD2 DEFA1 DEFB1 DERL2 DHCR24 DIRAS3 EDN2 EFNB1 EGR1 EHMT1 EIF3F ELF3 ELL3 EPGN EREG ERGIC3 F2R FARS2 FGF12 FOXN1 FOXO4 FXN GABPB2 GABRA2 GABRR2 GEM GLYCTK GPX4 GTF2E2 GTF2F2 HDC HS3ST6 HSD17B11 HSP90AB1 HTT IDO1 IFNL1 IL17C IL20 IL7 INHBB IRAK2 IRF7 IRS2 ITGB2 KHDRBS1 KIF1B KLF10 KPNA2 LCK LYN MAPK14 MAPT MDFIC MFN2 MPG MSH4 MSH6 MYCBPAP NAPG NCK2 NDUFS1 NEDD8 NF1 NFS1 NMUR1 NMUR2 NOD2 NPM1 NR6A1 NUMA1 NUP205 PAIP2B PAM PAX3 PAX7 PEA15 PHF12 PKD2L1 PLA2G2E POU3F2 PPARGC1B PRF1 PRLR PSG5 PTCH1 PXN PYGB QDPR RAD21 RBMS2 RHAG RPAIN RSF1 SCEL SCN7A SLC25A13 SLN SMAD3 SMARCA1 SNAP23 SPACA3 SPAG6 SYCP3 SYT1 TARBP2 TFAP2B THRAP3 TNF TNFSF10 TREX2 TRIAP1 TSC1 TSG101 TWIST1 UBE2V1 UBR3 USP9Y VHL XCL1 YBX3 ZFYVE16
Column: pone.0123047.s004.xlsx-Table_S3_C5_BP_trt_5_-_trt_0-Unnamed_117
Caption: Romer Biological Process gene set analysis comparing 5 mg/kg morphine (trt5) to control (trt0).(XLSX)  Click here for additional data file

Genes (150): ATP7A BAX CC2D1A CCL3L3 CCM2 CD24 CD27 CD40LG CDC42EP1 CDK5 CDKN1C CDKN2C CHRM4 CIAPIN1 CIB1 CIDEA CIRBP CLASP1 COL4A4 COL9A2 CSK CSNK1G3 CTCF CUL5 CXXC1 CYCS CYP46A1 DDX11 DDX25 DEFB1 DEFB103A DERL3 DES DIABLO DMAP1 EDNRA EFNB2 EHF EIF2AK1 EIF3G ELF4 ELP2 ERBB2 ERP29 ERVW-1 FAF1 FARSB FGF13 FOXP3 FPR2 FST GABRA3 GAD1 GALR2 GATA1 GATB GMFB GPI GTF2F1 GTF2I HACL1 HGD HSD17B14 HSD17B3 IFI16 IL12A IL18RAP IL22RA2 IL3 INHA INS IRF8 ISG20 ITGB1BP1 ITLN1 KIF5A KLF11 KNTC1 KPNA3 LALBA LPAR2 MAPRE1 MARK1 MC4R MFN2 MIPEP MOAP1 MRE11 MSH5 MUTYH NECAP2 NF1 NFKBIE NLGN1 NMUR2 NOD2 NPLOC4 NRG1 NUP214 NUP62 NUSAP1 PAX6 PBRM1 PEA15 PHF21A PIK3R2 PLA2G7 PLCE1 PLN PRKCG PRKRA PRTN3 PSG6 PTCH2 PYGM RAD23A RAPGEF1 RARS1 RASA1 RBMY1A1 RHCG RPGR RUNX1 SCN9A SECTM1 SLC25A14 SNAP29 SNAPIN SNCA SPAG9 STIM1 STK38L SYTL4 TAF6L TGFB1 TLR3 TNFAIP8 TNFRSF1A TP63 TTK TTN TWIST2 UBB UBE2A UBR5 VAPA VCX VPS72 XCR1 ZFYVE9
Column: pone.0123047.s004.xlsx-Table_S3_C5_BP_trt_5_-_trt_0-Unnamed_118
Caption: Romer Biological Process gene set analysis comparing 5 mg/kg morphine (trt5) to control (trt0).(XLSX)  Click here for additional data file

Genes (148): ATP7B BCL2 CCKBR CCNA2 CD164 CD27 CD28 CD74 CDC42EP2 CDK5R1 CDKN2B CDKN2D CHRM5 CIB1 CIDEA CIRSR CLCF1 CLDN3 COLQ COMP CSNK1A1 CSNK2A1 CTNNBIP1 CYCS CYP4A11 DAD1 DARS1 DEFB103A DEFB118 DEFB4A DFFA DGCR8 DHRS2 DIRAS3 DMBX1 ECPAS EDNRB EFNB3 EID1 EIF2AK3 EIF3H ELF5 ELP3 EREG ERP44 ETV7 FGF14 FLNA FNTA FST FUBP1 GABRA4 GAD2 GAGE1 GATA4 GCK GMFG GPR183 GTF2F2 GTF3C4 HADHB HPD HSD17B6 HSF2BP IFNA2 IFNL1 IL12B IL1A IL31RA INHBA IRF2 JAZF1 KATNB1 KLF12 KLK8 KPNA4 LARGE1 LATS1 LPAR3 MAPT MARK4 MCHR1 MIB2 MSH2 MTCH1 MXI1 MYH10 MYO6 NFKBIL1 NLGN1 NOVA1 NPHP1 NPHP3 NPY NQO1 NRIP1 NUP42 OLR1 PAK1 PAM PCBP4 PCDH15 PIAS4 PIK3R2 PIM1 PLP2 PPP1R12B PRDX5 PRG3 PRLHR PRPF6 PSG7 PTHLH PTK2B RAD23B REPS2 RHOB RPL11 RXRA S1PR3 SARS2 SCNN1A SDHA SLC25A27 SLIT2 SNTG2 SNX1 SPAM1 SSR1 STIM2 STON1 TENM1 TEP1 THRAP3 TLR6 TMED10 TNFRSF10D TP53 TPD52L1 TTN UBE2A UBE2B UFD1 VCX3A VHL VIL1 VOPP1 ZBTB16
Column: pone.0123047.s004.xlsx-Table_S3_C5_BP_trt_5_-_trt_0-Unnamed_119
Caption: Romer Biological Process gene set analysis comparing 5 mg/kg morphine (trt5) to control (trt0).(XLSX)  Click here for additional data file

Genes (148): ATXN1 BCL2L1 CCL14 CCR1 CD24 CD276 CD38 CDA CDC42EP4 CDK6 CEBPG CEP57 CHRNA10 CIDEA CIDEB CITED1 CLN6 CNMD COPA CRABP2 CREBBP CSNK1D CSTA CUX1 CYP4F2 DAD1 DAP DAXX DEFB127 DEGS1 DFFB DGKD DIRAS3 DNAJB6 DNMT1 DOCK2 EGF EID2 EIF2AK4 EIF2B2 EIF3I ELK1 ELP4 ETS1 EXOC5 EYA1 FGF17 FNTB FOXP3 GABPB2 GABRB2 GAGE8 GALR2 GATA6 GCLC GRK1 GTF2I HAO1 HCFC1 HPGD HSPA1B HSPA2 IFNB1 IL1RAP IL20 IL3 IL4 IQCB1 IRF7 KAT6A KLF7 KPNA5 KRT7 LATS2 LPAR3 MAST1 MAST2 MCCC2 MCHR1 MIER1 MSH3 MTNR1A MYH9 MYO16 NAE1 NCSTN NLGN1 NPBWR1 NPHS1 NPY1R NRBP1 NSD1 OAZ1 OPRL1 OPRM1 OPTN PAK2 PAPPA2 PBRM1 PDC PDS5B PIM1 PML PPT1 PRLR PROC PSG8 PSMG4 PTAFR PTGDR2 PTK2B PXN RAD50 RARS1 RBPMS RGMB RHAG RNH1 RTP3 S1PR4 SCAP SCLY SCNN1D SDHB SLC25A3 SMAD2 SNX2 SOX3 SPANXA1 SSR2 STON2 TERF2 TLR7 TMX1 TNFRSF18 TNFRSF1A TP63 TRADD TRAPPC10 UBE2B UBE2C UBE2N UHRF2 VCX3B VPS72 WASF1 WLS ZBTB32
Column: pone.0123047.s004.xlsx-Table_S3_C5_BP_trt_5_-_trt_0-Unnamed_120
Caption: Romer Biological Process gene set analysis comparing 5 mg/kg morphine (trt5) to control (trt0).(XLSX)  Click here for additional data file

Genes (145): AVP BCL3 CCND1 CCR2 CD27 CD28 CD3G CDC123 CDC42EP5 CDSN CENPF CHRM1 CHRNA7 CIDEB CIDEC CITED2 CLOCK CORIN CRNN CRX CSNK1E CTBP1 CXXC1 CYP4F3 DAP DAP3 DBP DEFB4A DGAT2 DGKK DIS3 DLG1 DNMT3A DPH3 EGFR EIF2AK1 EIF2B4 EIF3J ELAVL2 ELL ENG EPHA5 EYA2 F2 FABP3 FGF19 FOXP3 FYB1 GABRE GALR3 GATA1 GATA3 GATAD2A GCM2 GPR65 GTF3C4 HAO2 HASPIN HFE HSD3B7 HTATSF1 HYAL4 IGFBP3 IL20 IL27 IL31RA IL5 IRF8 KAT6B KLF9 KLK8 KPNA6 LATS1 LAX1 MAD2L1 MAL MAN1B1 METAP1 MGAM MID1 MSH4 MT2A MUL1 MYO6 NBN NF1 NLRC4 NPBWR2 NPHS2 NPY2R OAZ2 OPTN ORC2 OSM P2RY2 PARD3 PCBP4 PDE6A PDIA3 PIN1 POU2F1 PPT1 PRDX2 PRKN PROK2 PSG1 PSG9 PTN PTX3 RAD51 RHCG RNGTT ROBO4 ROR1 RPL11 RTP4 SAA1 SCNN1G SDHC SDS SLC25A4 SMAD2 SMURF1 SNX3 SOX8 SPATA4 STAP1 TAOK2 TERF2IP TLR8 TNFRSF6B TP53 TP73 TRAF3IP2 TRPC1 UBE2C UBE2V1 UPF2 USE1 WASF2 WFDC2 XRCC2 ZBTB16 ZDHHC13 ZEB1
Column: pone.0123047.s004.xlsx-Table_S3_C5_BP_trt_5_-_trt_0-Unnamed_121
Caption: Romer Biological Process gene set analysis comparing 5 mg/kg morphine (trt5) to control (trt0).(XLSX)  Click here for additional data file

Genes (147): AVPR2 BCL6 CCND2 CCR3 CD28 CD38 CD40LG CDC42 CDH23 CDX1 CFL1 CHRM2 CIAO1 CIDEC CLASP1 CLCF1 CNBP CORT CRP CSDE1 CSNK1G2 CTDP1 CYP4F8 DAP3 DAPK1 DAXX DBR1 DGKE DHCR24 DKC1 DLGAP5 DMBT1 DNMT3B DRD5 EIF2B5 EIF4A2 ELF1 ELF3 ELL2 ENO1 EPGN EPHA8 EYA3 F2R FABP6 FGF2 FURIN GABARAP GABRG2 GATA2 GATA4 GCH1 GCM1 GHRL GSK3B GTPBP1 HCFC1 HDLBP HMGA1 IDE IDH1 IDO1 IFNL1 IKBIP IL5 IL6 JAZF1 KAT8 KPNB1 KRT18 LGALS1 LIMA1 LITAF MAD2L2 MAPK1 ME1 MID1IP1 MIOX MSH5 MYD88 NAGPA NCAPH NCOA6 NLRC4 NLRP12 NMUR2 NPFF NPPB NUDT4 P2RY4 P4HB PA2G4 PACSIN3 PAWR PCNP PDCD4 PDE6B PDIA4 PDS5B PKMYT1 POU4F2 PRDX2 PRKCZ PSG11 PTGDS PTGFR PTPRC RAC1 RAD51B RANBP9 RBM14 RNMT RORB RPL13 RPS6KA5 RYR1 SCG5 SDHD SGK1 SLC25A15 SLC30A5 SMAD3 SNAI2 SNX4 SPO11 SPR STRADA TAGLN3 TERF2 TERT TESMIN TNF TNFSF18 TP63 TRAF5 TRERF1 TRPC3 UBE2D1 UBE2V2 USE1 VAMP3 WASF3 XRN2 ZBTB14 ZBTB32 ZDHHC17 ZW10
Column: pone.0123047.s004.xlsx-Table_S3_C5_BP_trt_5_-_trt_0-Unnamed_122
Caption: Romer Biological Process gene set analysis comparing 5 mg/kg morphine (trt5) to control (trt0).(XLSX)  Click here for additional data file

Genes (148): AZU1 BEST1 CCND3 CD24 CD33 CD3E CD70 CDC45 CDHR2 CEBPG CFLAR CHRM3 CKLF CLCF1 CLN3 COMMD7 CPLX1 CSF1 CSNK1G3 CUZD1 CXCL8 CYP7B1 DAPK1 DAPK2 DBP DDIT3 DHCR24 DLG1 DMC1 DNAJA1 DOCK2 DR1 DUSP16 EIF4A3 ELF2 ELL3 ENPEP ENPP1 EP300 EPHB2 ERBB2 EYA4 FABP7 FAF1 FGF5 FUT1 GABRR1 GATA3 GATA6 GBF1 GCHFR GFI1 GHSR GLP1R GZMA HCK HDAC5 HMGB1 HPGD IDH3B IDO1 IKBKG IL3 IL9 ILK INS KAT6A KATNB1 KRT18 LDB1 LGALS9 LRRFIP1 LTB MADD MBP ME3 MPST MRAS MSH6 MTIF2 MYC NCBP2 NCK2 NDC80 NEK11 NLRP2 NOVA1 NPR1 NPTN OPRD1 PAH PAWR PCDH15 PCSK1 PDE6C PDLIM7 PDS5B PEX1 PICK1 PIM2 PLK1 PPARD PRKCZ PROC PSG3 PTHLH PTPRC RAD51C REG1A RELA REPS2 RGMB RNPS1 RPL14 RUNX1 RYR3 SEC23IP SGSH SHC1 SLC11A2 SLC34A3 SLC35A3 SMARCA1 SOD1 SPARC STRADB SUN5 SURF1 TBR1 TERF2IP TINF2 TOR1A TP73 TPT1 TRAF6 TRIM28 TRPC4 UBE2D2 UNG USP33 VTI1B WASL YBX2 YBX3 ZEB1 ZHX1 ZNF675 ZWINT
Column: pone.0123047.s004.xlsx-Table_S3_C5_BP_trt_5_-_trt_0-Unnamed_123
Caption: Romer Biological Process gene set analysis comparing 5 mg/kg morphine (trt5) to control (trt0).(XLSX)  Click here for additional data file

Genes (145): BACE2 BET1 CCNH CD27 CD40 CD40LG CD74 CDC6 CDK11A CELF3 CHEK2 CHRM4 CIAO3 CKS1B CLN3 CLN6 COL4A3 CPNE6 CRABP2 CSNK1D CSNK2A1 CSRP3 DAPK1 DAPK2 DAPK3 DDIT3 DDX17 DEGS1 DHCR7 DMD DNAJB1 DPP4 DRAP1 DTYMK DUSP2 EIF4B ELF4 ELP2 ENSA EPAS1 EPM2A EREG EZH1 FGF10 FKTN FLNA GALR1 GATAD2A GDNF GFI1 GFI1B GGA1 GLRA1 GNLY HAMP HCLS1 HELLS HSD11B2 IDO1 IFT81 IL12A IL31RA IL9 ILF2 INSR ISG20 KAT6B KDM5B LGTN LITAF LTBP4 MAFB MAML1 MAP2K6 MGAM MPZ MTIF3 MTSS1 MUTYH NCKIPSD NDE1 NDFIP1 NEDD8 NHEJ1 NLRP3 NPTX1 NPW NRBP1 OPRK1 PCGF6 PCSK2 PDE6D PEPD PEX10 PI4KB PIF1 PIK3CB PIN1 PLCE1 PLG PML POFUT3 PRDM1 PROC PROK2 PSG4 PXK PZP RAD52 RHOG RIMS1 RIPK2 RORB RP9 RPL15 SCG2 SCN10A SEC62 SHC3 SLC17A2 SLC25A10 SLC3A1 SLC40A1 SMARCC1 SORL1 SPINK5 SYCP1 SYNRG THY1 TLK1 TOR1B TRAF7 TREH TRERF1 TRIAP1 TRPC5 UBE2D3 UBE3A UPF1 UTF1 VCP WIPF1 YKT6 ZBTB14 ZHX2
Column: pone.0123047.s004.xlsx-Table_S3_C5_BP_trt_5_-_trt_0-Unnamed_124
Caption: Romer Biological Process gene set analysis comparing 5 mg/kg morphine (trt5) to control (trt0).(XLSX)  Click here for additional data file

Genes (143): BAIAP3 BET1L CD1D CD40 CD47 CD74 CDH13 CDK11B CELSR1 CHRM5 CHRNA7 CKS2 CLOCK COL4A3 CRADD CREB5 CRH CSNK1E CSTA CTF1 CXCL8 DAPK2 DAPK3 DAXX DDX20 DEAF1 DGAT1 DHPS DNAJB2 DNAJB6 DPP8 DUSP22 DYRK1B ECPAS EIF4G2 ELK1 ELP3 ENTPD1 EPC1 ERBB2 ERN1 ESR2 F2R FGF18 FLNA FOXP3 FUT2 GALR2 GCM1 GFI1B GHRL GLI1 GLI3 GLRX2 GPR68 HFE HIPK3 HLA-DRB3 HPRT1 HSD17B11 IGF1 IL12B IL4 ILF3 IP6K3 IRAK2 KAT8 KHDRBS1 LMAN1 LTBR LYN MAML2 MAPK12 MAPK8 MGAT1 MTNR1B MTRF1 MYH10 NAE1 NDFIP2 NDUFS1 NEK2 NEU3 NF1 NMUR1 NOD2 NPY NTHL1 OPRL1 OPTN PCSK5 PDCD4 PDE6G PEX12 PICALM PIK3CB PKMYT1 PLOD1 POLA1 POU1F1 PPT1 PROK2 PSEN1 PSG5 RAD54B RB1 RLN2 RPL18 RPS14 RSF1 RYR2 S100A12 S1PR2 SCN11A SCO1 SEC63 SERPINF1 SIK2 SLC17A3 SLC35A2 SLC4A1 SLC5A7 SMARCC2 SPACA3 SPRR1A SYCP3 TAMM41 TLK1 TLK2 TP53 TRAT1 TRIM28 TRPM2 TXNDC5 TXNL1 UBE2E1 UGT8 UVRAG XRCC6 XRN2 ZHX1 ZHX3 ZW10
Column: pone.0123047.s004.xlsx-Table_S3_C5_BP_trt_5_-_trt_0-Unnamed_125
Caption: Romer Biological Process gene set analysis comparing 5 mg/kg morphine (trt5) to control (trt0).(XLSX)  Click here for additional data file

Genes (141): BAK1 BNIP3 CCN2 CD2 CD70 CD81 CDA CDHR2 CDK1 CDK6 CENPF CIAPIN1 CIDEA CILK1 CLEC11A CNBP CRADD CREBBP CRTAM CRX CTBP1 DAPK3 DAXX DCC DDX23 DEDD DGAT2 DHRS9 DNAJB4 DNM1L DUSP6 DYRK3 E2F1 EIF4G3 ELK3 ELP4 ERBB3 ERC1 EREG F2 FABP1 FAM3B FGF4 FOXG1 FUT4 FYB1 GALR3 GFI1 GJA3 GLI1 GLI2 GLMN GNA15 HIP1 HRH2 HSD17B14 HSPB1 IL20 IL5 INHBA INSL3 IRAK2 ITGA2 KARS1 KATNB1 KLF10 LMAN2L LYN MAML3 MAPRE1 MCCC2 MCL1 MFN2 MIOX MYCBPAP MYH11 NAP1L1 NCK1 NEK6 NFKBIE NHERF4 NMUR2 NNT NOP58 NPY2R NQO1 OGG1 OPRM1 OSM PCSK6 PDE6H PEX13 PKDREJ PKMYT1 PKN1 PLK1 POLD1 PPM1D PRG3 PROK2 PSEN1 PSG6 RAD54L RASA1 RBFOX2 RPL18A RPL29 RRP9 RUNX1 S100A8 S1PR3 SART1 SCN1B SCUBE1 SELENOS SFTPB SLC17A4 SLC35A3 SLC4A11 SLC6A14 SMAD1 SMARCD1 SPRR1B STAB1 TAP2 TCFL5 TLK2 TNP1 TRIM13 TRIM22 TRPV5 UBE2G1 UNC5C UQCRB UTF1 VCP XIAP ZBTB38 ZFP36 ZHX2 ZMYND11
Column: pone.0123047.s004.xlsx-Table_S3_C5_BP_trt_5_-_trt_0-Unnamed_126
Caption: Romer Biological Process gene set analysis comparing 5 mg/kg morphine (trt5) to control (trt0).(XLSX)  Click here for additional data file

Genes (139): ADGRV1 BARD1 CD24 CD80 CDC123 CDC42BPA CDK1 CDK5 CDKN1A CEP290 CIDEA CITED2 CLK1 CNOT9 COMMD7 CREBZF CRTAM CRYAA CTDP1 CTNS CX3CL1 DCC DCLK1 DDAH2 DDX39A DEK DGKE DMD DNAJB5 DOCK2 DUSP8 E2F6 EBI3 EGF EIF4H ELL3 ENO1 ERC1 ERCC2 F10 F2R FAM3D FBN2 FGF7 FOXP2 FUT5 GABARAP GAP43 GFI1B GJA8 GLI2 GLIS1 GOLGA5 HDAC4 HMGA1 HSD17B6 IFI6 IGF1R IL6 IL7 INSL4 IRAK3 IRF4 ITGB3 KDM5B KLF11 LRPPRC LTA4H MADD MAPT MDFI MDM2 MIF MLF1 MPDU1 MYH6 NASP NCK2 NF1 NFKBIL1 NOLC1 NPC1 NPLOC4 NPM1 NTF4 OBP2B P2RY1 P2RY11 PARP1 PDIA4 PEPD PER1 PEX14 PITPNA PKN1 PLCE1 PLIN3 PML POLE PRKRA PSG7 PTPRC PTS RAD9A RASA1 RBPJ RELA RPL19 RXRA S100A9 SCG2 SCN2A SCN5A SCUBE3 SHH SLC22A1 SLC6A6 SLC9A1 SMAD2 SMAD3 SMARCD3 SRGN ST3GAL2 STAB2 TESK1 TGFB1 TMSB4Y TOP2A TRIM38 UBE2G2 UQCRC1 UTP3 VAPB WRNIP1 XRCC6 YWHAZ ZHX3 ZMIZ2 ZNF136
Column: pone.0123047.s004.xlsx-Table_S3_C5_BP_trt_5_-_trt_0-Unnamed_127
Caption: Romer Biological Process gene set analysis comparing 5 mg/kg morphine (trt5) to control (trt0).(XLSX)  Click here for additional data file

Genes (139): BAX CACNA1D CD27 CD81 CDC42 CDC42BPB CDK10 CDK5R1 CDKN1B CHERP CIDEB CLEC1A CNOT8 CRABP2 CREG1 CRYAA CRYAB CUL7 CUZD1 CX3CR1 DDAH2 DDB2 DDX54 DEDD DGKK DMBX1 DNAJC4 DOLPP1 DOP1A DUSP9 EBI3 EGFL6 EIF5 ELF4 ELP1 ELP2 EPAS1 ERCC3 ERCC8 F11R FASLG FBXO5 FEZ1 FGFBP1 FUT6 FZD9 GBF1 GCG GJB2 GLI1 GLIS1 GLIS3 GOSR1 GPX1 HDAC5 HMGB1 HSD3B1 IFITM2 IGFBP3 IL9 INHA ITCH ITGB2 ITLN1 KHDRBS1 KLF12 KLK8 LTBP2 MALT1 MARS2 MAST2 MDM2 MDM4 MNAT1 MPO MYH7 NAGK NBN NDUFA13 NF2 NLGN1 NPC2 NPM1 NT5C NTSR1 NUP205 OPRK1 P2RY11 PAK1 PARP3 PEX14 PEX16 PGC PITPNM1 PKDREJ PLCE1 PLPP1 POLA1 PPP5C PPT1 PSG8 PYCR1 RBBP8 RDH12 RELA RFX3 RNF7 RPL21 RRAGA S1PR3 SCAF11 SCAP SCN2B SERPINE1 SERTAD1 SHROOM2 SLC22A16 SLC7A2 SLC9A7 SMAD3 SNAPIN SP1 ST3GAL6 STAP1 STATH TESK2 THAP12 TIMM17A TPPP TSPAN6 TSSK6 UBE2H UQCRC2 VCP VCX3A XAB2 ZBTB38 ZMYND11 ZNF148
Column: pone.0123047.s004.xlsx-Table_S3_C5_BP_trt_5_-_trt_0-Unnamed_128
Caption: Romer Biological Process gene set analysis comparing 5 mg/kg morphine (trt5) to control (trt0).(XLSX)  Click here for additional data file

Genes (139): BCL2 CACNA2D1 CD276 CD86 CDC42BPG CDC45 CDK5RAP1 CDK6 CDKN2A CEP43 CHRD CIDEC CLEC1B COL18A1 CPQ CREB5 CREM CRYAB CRYBA1 CSE1L CXCL1 CXCL10 DAPK1 DEAF1 DEDD DEDD2 DHCR24 DMPK DNMT1 DOCK2 DOP1B DPH1 ECSIT EDA EIF4G2 EIF5A ELP1 ELP3 EPC1 ERAP2 EREG ERG F12 FEZ2 FGD1 FGF11 FUT7 GCGR GDA GGA1 GJB6 GLI2 GLIS3 GOSR2 GRK1 GSC2 HDAC7 HSD3B7 IFITM3 IL1RAP ILF2 INHBA ITLN1 IZUMO1 KAT6A KLF10 KLF4 KLRG1 LYST MAP2K4 MAT1A MDM2 MDM4 MGAM MYC MYH9 MYO18A NAGPA NDUFS4 NF2 NFAM1 NLRC4 NMUR1 NPM2 NPPB NT5M NUP214 OMP OPRM1 P2RY2 PARD3 PCBP4 PEX19 PHB1 PLPP1 PNOC POLD1 PPP6C PPY PRKCI PRKD3 PSG9 PTEN QDPR RECQL RGN RIPPLY1 RNF7 RPL22 RSF1 RTKN SCG2 SCN4A SETX SFTPD SIRPG SIX6 SLC22A2 SLC7A4 SMAD2 SMAD4 SOD1 SPI1 SPMAP2 SSR1 STEAP2 STS TIMM17B TKTL1 TSC1 UBE2I UBE2N UQCRH WFDC12 WNT1 XPC ZMIZ2 ZNF136 ZNF157
Column: pone.0123047.s004.xlsx-Table_S3_C5_BP_trt_5_-_trt_0-Unnamed_129
Caption: Romer Biological Process gene set analysis comparing 5 mg/kg morphine (trt5) to control (trt0).(XLSX)  Click here for additional data file

Genes (139): BCL2L1 CACNB3 CD28 CDC123 CDC6 CDH13 CDK6 CDKN1A CDKN2AIP CHRM1 CLCF1 CLEC2D COL4A3 CREBBP CRK CRYBA4 CSE1L CTSB CXCL10 DAPK2 DCN DEDD2 DEK DFFA DHCR7 DOLPP1 DPH3 DPYS DR1 DST EDA EDA2R ELANE ELP4 EPGN ERCC2 EREG ERF ERN1 F13A1 FGD1 FGD2 FGF12 FUT8 GDF11 GHRH GLI3 GLIS1 GLRA1 GMEB2 GRM4 GTF2H1 HDAC9 HPRT1 IDI1 IFNK IKBKE IL2RB ILF3 IP6K2 JAG2 JAK2 KAT6B KLF11 KNG1 LANCL2 LARGE2 M6PR MAP2K7 MAT2B MDM4 MECP2 MIOX MYL6 MYO16 NAIP NANP NECAB3 NHEJ1 NLK NLRP12 NMUR2 NPR1 NTHL1 NUMA1 NUP42 OPRK1 P2RY4 PCSK9 PEX26 PF4 PHEX PHF12 PICK1 POLE POU3F4 PRC1 PRKD3 PRLR PTGFR PTHLH PYCARD RAB13 RARS1 RECQL4 RHAG RPL23A RSF1 RTKN RTN4 SCGB1A1 SCN4B SELE SF1 SIRPG SLAMF1 SLC22A3 SLC7A5 SMAD3 SMAD5 SOD1 SQSTM1 SRI SSR2 STON1 STX2 TIMM23 TNP1 TREH UBB UBE2K UBE2V1 VCX VEGFD WFS1 XRCC2 ZBTB16 ZNF148 ZNF174
Column: pone.0123047.s004.xlsx-Table_S3_C5_BP_trt_5_-_trt_0-Unnamed_130
Caption: Romer Biological Process gene set analysis comparing 5 mg/kg morphine (trt5) to control (trt0).(XLSX)  Click here for additional data file

Genes (138): BCL3 CACNB4 CD38 CDC25B CDH13 CDKN1A CDKN1B CDKN2A CDKN2C CHRM2 CLEC4A CLN3 CREBZF CREG1 CRTC1 CRYBB1 CTSB CUL1 CXCL11 DAPK3 DCT DFFA DGCR8 DHCR24 DHRS2 DPH3 DPM1 DRAP1 DSTN DUOX1 EDA2R EDF1 ENG ERCC2 ERCC3 EREG ERN2 ETS1 F13B FGD2 FGD4 FGF13 FLT1 FUT9 GDNF GFUS GHRHR GLIS3 GLMN GLRB GSC2 GSK3B HCFC2 HCLS1 HLA-B HSPB1 IGSF6 IL12A IL4 INHBA INSR JAK3 JMY KAT8 KHDRBS3 KLF12 KRT1 LDB1 MALT1 MAP3K10 MCAT MED1 METAP1 MPST MYL6B NAE1 NDST1 NF1 NF2 NLRP12 NLRP2 NOL8 NOVA1 NSD3 NUDT3 NUSAP1 OPRL1 OPTN P2RY6 PCDHB10 PDCD7 PEX3 PHF21A PIK3CB PITRM1 POU4F3 PPP5C PRLR PRMT5 PROK2 PTHLH PYDC1 QSOX1 RAB14 RECQL5 RHCG RPL24 RTN4 RUNX2 SARS2 SCG2 SCN5A SEMG1 SF3A1 SF3B3 SIGIRR SIT1 SLC22A4 SLC7A6 SMAD7 SMARCA1 SPDYA SPHK1 STAP1 STC1 STON2 SUPT4H1 TBXT TIMM44 TOB2 UBE2L3 UBE2N VAPA WWOX XRCC3 ZIC1 ZNF157 ZNF177
Column: pone.0123047.s004.xlsx-Table_S3_C5_BP_trt_5_-_trt_0-Unnamed_131
Caption: Romer Biological Process gene set analysis comparing 5 mg/kg morphine (trt5) to control (trt0).(XLSX)  Click here for additional data file

Genes (140): BCL6 CADPS CD3E CDC42 CDHR2 CDKN1B CDKN2A CDKN2D CECR2 CHRM3 CNKSR1 CNTN4 CREG1 CRIP1 CRYBB2 CUL1 CUL2 CXCL2 DCLK1 DHCR24 DHRS3 DHX15 DIABLO DPM1 DPM2 DRG1 DTNBP1 DUOX2 EDF1 EGLN1 ENO1 ERCC3 ERCC6 ESR2 ETF1 EVPL F2 FCAR FGD4 FGD5 FGF14 FLT3 GAL3ST1 GFRA3 GHRL GNAS GOLGA5 GSC2 GTF2B HCLS1 HFE HLA-G HNRNPA1 IGF1R IK IL20 IMPA1 IRAK1 IRF4 KALRN KATNB1 KL KLF4 L3MBTL4 LEFTY2 LIMA1 MAP1S MAP3K11 MCCC2 MED12 MID1IP1 MTOR MYO1E NBN NEU3 NFKB1 NLRP12 NLRP3 NOD1 NPBWR1 NT5E NUDT5 P2RY2 PAFAH1B1 PARD3 PCDHB11 PDIA2 PEX6 PIAS4 PKN1 PLAT PLAU PML POU6F2 PPP6C PROK2 PTEN PTPRC RAB14 RAB1A RAD17 RARRES1 REV1 RHOT1 RPL26 RYBP SCG2 SCLY SCN7A SEMA4D SF3A2 SFRP4 SH3BGR SLA2 SLC30A5 SLC7A7 SMARCC1 SMURF1 SPHK1 SPINK5 STRADA STX11 SUPT5H TAC1 TACR1 TBX3 TLK1 TRIM27 UAP1 UBE2N UPF1 VOPP1 WHRN XRCC4 XYLB YBX3 ZIC2 ZNF174 ZNF189 ZW10
Column: pone.0123047.s004.xlsx-Table_S3_C5_BP_trt_5_-_trt_0-Unnamed_132
Caption: Romer Biological Process gene set analysis comparing 5 mg/kg morphine (trt5) to control (trt0).(XLSX)  Click here for additional data file

Genes (134): BEST1 CALR CD40 CDC42EP1 CDK1 CDKN1C CDKN2C CEBPG CFL1 CHRNA1 CNR1 COL4A2 CREM CRTAM CRYBB3 CTCF CUL2 CUL3 CXCL6 DDB2 DGCR2 DHRS9 DHX16 DIABLO DNAJB6 DPM2 DPM3 DTX1 DUSP1 DYNC1I1 EDN2 EGR1 ELP1 ENPP7 EREG ESRRG ETNK1 F2 F2R FCGR1A FGD5 FGD6 FGF16 FLT3LG GALNT1 GHRL GHSR GNAT1 GOSR1 GTF2E1 GTF2H1 HACD3 HDAC10 HIF1A HOMER3 HP IL22RA2 IP6K1 ITLN1 KDM5A KIFAP3 LALBA LANCL2 LBP LHB MAP3K12 MAPRE1 MCM3AP ME1 MED13 MTIF2 MYO6 NEDD8 NEK11 NME2 NNT NOD2 NPBWR2 NT5M OLA1 P2RY4 PAIP2 PAM PCDHB13 PDIA3 PEX7 PICK1 PLAAT4 PLAU PLAUR PLCB2 PML PMS1 PRMT5 PROK2 PTEN PZP RAB22A RAB26 RAN RFC3 RHOT2 RPL27A SCN9A SDS SEMA4D SERPINB2 SF3A3 SHH SIN3A SKAP2 SLC31A1 SLC7A8 SMAD3 SMARCC2 SNX6 SPRY2 SSR1 STRADB STX6 TAF8 TBX6 TFR2 TGFB1 TNF TSGA10 UBE2V2 UGDH WLS XRCC6 YWHAH ZNF177 ZNF202 ZWINT
Column: pone.0123047.s004.xlsx-Table_S3_C5_BP_trt_5_-_trt_0-Unnamed_133
Caption: Romer Biological Process gene set analysis comparing 5 mg/kg morphine (trt5) to control (trt0).(XLSX)  Click here for additional data file

Genes (136): ATP23 BET1 CARTPT CD40LG CDC42EP2 CDK10 CDKN2A CDKN2D CEL CFLAR CHRNA4 CNR2 COL4A3 CRK CRYGA CSE1L CTNNBIP1 CUL3 CUL4A CXCL9 DGCR6 DHX38 DMAP1 DNAJB6 DPF1 DPM1 DPM3 DUX1 DYNC2H1 DYRK2 EDNRA EHF EIF2AK3 EP300 ERF ERN1 EXT1 EZH2 F2R F2RL2 FCGR2B FGD6 FGF17 FGF2 FLT4 GALNT2 GIPR GJB1 GOSR2 GPR143 GTF2E2 HACD3 HCFC2 HDAC2 HNF1A HPS4 HRH1 IFNL1 IKBKG IL1RAP IP6K2 KAT6A KPNA3 LATS1 LCK LDB1 LHCGR LMAN1 LTB MAP3K13 MDFI ME3 MED14 MTIF3 MYO9B NEK2 NEU3 NME5 NOP58 NOTCH2 NPFF NTHL1 PABPC4 PAIP2B PCDHB14 PCSK9 PDHB PDIA4 PIKFYVE PLCE1 PLD1 PMPCA PMS2 POU2F1 PPIH PRPH2 PRUNE2 PTPRC RAB26 RAB2A RBBP4 RCC1 RINT1 RLN2 RPL28 S1PR3 SCNN1A SERPINB2 SERPINB9 SF3B2 SIRT1 SLC22A16 SLC25A15 SLC31A2 SLC7A6 SLC7A9 SMAD4 SMARCD1 SOCS1 STAB1 STAMBP SUN2 SYNRG TBX5 TCF15 TENT4A THY1 TNFAIP6 TNFSF14 TSPY1 UBE3A UGP2 ZBTB18 ZDHHC13 ZFYVE16 ZNF189
Column: pone.0123047.s004.xlsx-Table_S3_C5_BP_trt_5_-_trt_0-Unnamed_134
Caption: Romer Biological Process gene set analysis comparing 5 mg/kg morphine (trt5) to control (trt0).(XLSX)  Click here for additional data file

Genes (132): BET1L CAV1 CD47 CDC42EP4 CDK5RAP1 CDKN2AIP CEBPG CETP CHEK1 CHRNA7 COL16A1 COL4A4 CRTC1 CRYGD CSF1 CUL4A CUL5 CUX1 CXCR2 DHCR24 DHX8 DMPK DPF1 DPF2 DPM2 DSP DYNLL1 DYRK1B EBI3 EDNRB EID1 EIF2B1 EPAS1 ESPL1 ESR2 F2RL3 FADS1 FASTK FCGR3A FGF1 FGF18 FLNA FOSL1 FOXL2 GALNT5 GIT1 GLI2 GPR176 GRM4 GTF2F1 HCLS1 HDAC4 HPX HRH3 IFNA2 IL10 IL2RB IL3 IP6K3 KAT6B LAMC1 LATS2 LGALS12 LIG3 LIMA1 LTB4R LYN MAP3K2 MDM2 MED17 MFN2 MIF MTRF1 MYOZ1 NEK6 NNT NOL3 NPM1 NPTN NUP62 NUP98 PBRM1 PCDHB16 PDK1 PEX1 PLCB2 PLCE1 PMAIP1 PMCH POU4F2 PPARGC1A PPP1R10 PREP PRKN PRR4 PTPRC PYDC1 RAB2A RAB3A RERG RINT1 RPA1 RPL29 S1PR4 SCNN1D SERPINB9 SF3B3 SFRP1 SIRT2 SLC34A3 SLC35A3 SLC7A7 SMAD3 SMARCD3 SMS SOCS5 SORBS1 STX2 SYNJ1 TAMM41 TBC1D8 TCF21 TCF3 TMPRSS3 TNFRSF1A TNPO1 TSSK3 UBE4A XYLT1 ZDHHC17 ZNF202 ZNF254
Column: pone.0123047.s004.xlsx-Table_S3_C5_BP_trt_5_-_trt_0-Unnamed_135
Caption: Romer Biological Process gene set analysis comparing 5 mg/kg morphine (trt5) to control (trt0).(XLSX)  Click here for additional data file

Paper: PMC4386824 (part 25 of 41)
